Paper: PMC4409327
Gene lists read by software from the paper's tables and supplementary files (Rummagene). Names were converted to human gene symbols, whatever the organism studied; row order is not kept.

Column: v1.xml-Table_II-Gene_symbol
Genes (31): AKAP12, ANGPT2, ATP5F1D, BRMS1, CNPY2, CXCL8, DRC8, FKBP3, GADD45A, GEM, HMX1, HSP90AA1, IL11, IRF1, MMP1, MSR1, NIT2, NOVA2, OSGEPL1, PDCD11, PEDS1-UBE2V1, POLR2G, PPIF, PPM1E, PPP1CA, PQBP1, PTHLH, PUM1, STC1, VAMP4, WAC

Column: v1.xml-Table_IV-Gene_symbol
Genes (19): AAR2, BCL2L1, BLMH, CSF2RB, CYP3A43, DIRAS2, GOLGA6A, KIF5A, MS4A1, NFKB2, PALB2, PNLIP, PPM1E, PSMB5, SERPINB9, SLC4A4, SLCO1A2, SPARCL1, TEAD4

Column: v1.xml-Table_V-Gene_symbol
Genes (12): CCR1, FMO5, GPR52, KCNA3, PFN1, PPM1E, QTMAN, SERPINB3, TBX4, WNT6, ZFP36L2, ZYX

Column: v1.xml-Table_VI-Unnamed_0
Genes (7): BRMS1, CSF2RB, MS4A1, PPIF, SERPINB9, TEAD4, ZFP36L2
